Paper: PMC5622454
Source: Rummagene, which extracts columns of genes from supplementary tables. Genes are given as human symbols even where the study used another organism, and not in the table's order.

Column: 13287_2017_658_MOESM1_ESM.docx-0-Target
Caption: to cortical layer or region identity and neuronal function were curated from multiple sources [**1**]  List of primers/probes used in qPCR analysis. (DOCX 91 kb)
Genes (44): CUX1, GAD2, S100A10, HTR2C, SOX5, FOXG1, NR2F1, SP8, YWHAZ, DCX, DBH, BHLHE22, GAD1, OTX1, FOXO1, LBX1, TUBB3, ETV1, TH, SOX1, CUX2, LMO4, RORB, COL1A1, DIAPH3, TPH1, ASCL1, CRYM, SLC17A6, NR4A2, TBP, TBR1, SLC17A7, PCP4, BCL11B, SATB2, EMX2, UBC, NEUROG2, TLE4, NEUROD1, MAPT, PAX6, CNTN6

Column: 13287_2017_658_MOESM1_ESM.docx-0-Alias
Caption: to cortical layer or region identity and neuronal function were curated from multiple sources [**1**]  List of primers/probes used in qPCR analysis. (DOCX 91 kb)
Genes (11): POU3F2, BHLHE22, BCL11B, NR2F1, NR4A2, BTD, ETV1, CUX1, CUX2, ASCL1, GAD2
